Gene lists read by software from the paper's tables and supplementary files (Rummagene). Names were converted to human gene symbols, whatever the organism studied; row order is not kept.

Genes (350): TYMP, TIA1, CCL14, CDH5, LRP11, FBP1, EFEMP1, CD163, CORO1A, CPA1, CHI3L1, CCL5, LEP, CXCL5, SSC4D, TIMP1, GUSB, FCGR3B, IL2RA, ENG, CD59, IGFBP2, LILRB1, TYRO3, ACP5, OSMR, CD14, NECTIN2, ADH4, PPIB, TFPI, ACAN, NRP1, BAG6, ACY1, GPNMB, HYAL1, AOC3, PLXNB2, ICAM5, HSPB1, AKR1C4, EDIL3, ACOX1, SOST, SELE, CES1, KIT, ANXA4, IL33R, FETUB, TNF, PTGDS, CNTN1, IGFBP7, CDH17, CLUL1, CCL16, IL6R, DIABLO, GZMH, GH1, MARCO, SERPINA12, LILRA5, F7, RETN, GSTA1, NADK, IGFBP6, TNFRSF10C, GAS6, COMT, GRAP2, HNRNPK, PTPRS, CDH1, RCOR1, ENPP2, LDLR, MFAP5, DDC, HK2, CASP3, AGXT, CHL1, FADD, ADAMTS16, SOD1, TIE1, ANPEP, NRCAM, VIM, FABP2, DPP7, CCN3, SERPINE1, REG1A, TFF3, IL6, APLP1, PON2, COL1A1, PI3, SEMA7A, LTBP2, BOC, CCDC80, FABP6, THBD, CNPY2, ITIH3, CEBPB, CEP43, FCRL1, PILRB, CNST, IGFBP3, ACTA2, IL6ST, MB, CCL18, FABP4, MFAP3, COL18A1, TGFBI, PLAT, FAS, SDC1, DCN, IRAG2, GDF15, MCFD2, CTSH, TGFBR3, AZU1, GGH, SIGLEC7, SPON2, CRHR1, GP2, S100A11, NID1, CCL15, NPTXR, CNDP1, ZBTB17, LCN2, EIF4EBP1, PTPRF, GPR37, GYS1, ADGRG2, F9, VWF, CELA3A, CPB1, HMOX1, CANT1, IL18BP, LPL, CXCL16, SELP, COMP, PLPBP, SUSD1, GLRX, SPP1, DCTPP1, MSTN, ITGB1BP2, HSPG2, LGALS1, NOTCH3, CD2AP, CLC, LEPR, QDPR, PLIN3, ITGB1, AK1, CD69, PAM, LILRB2, SORT1, CST6, CLEC1A, REN, CEACAM8, FCN2, CA1, CD55, CRTAC1, MMP7, ADAMTS13, SCARF1, DOK2, TSLP, MEP1B, COL6A3, TNC, IGFBP1, ROR1, PLXNB3, PCSK9, CTSZ, APOM, PDGFA, COL4A1, IGFBPL1, PTN, CHIT1, LGALS3, UMOD, RNASE3, TFRC, CTSL, OLR1, SERPINA11, TIMD4, VCAM1, CBLIF, REG3A, GP1BA, PDGFRB, LILRB5, GDF2, PM20D1, CA13, PLA2G1B, THBS4, NCAM1, TSHB, CDHR5, CD93, PROC, PRSS27, GRK5, CTSB, SSC5D, ACE2, MET, AMY2B, DLK1, LBP, ICAM2, SFTPD, LACTB2, CTF1, PPP1R2, PLA2G2A, PAG1, CA3, ART3, GHRL, BLMH, XG, SEMA3F, ICAM3, MPHOSPH8, PCOLCE, PRSS2, ALCAM, TNFSF13B, ADAM15, ADGRE5, VSTM2L, NOTCH1, MEGF9, ENTPD5, ANGPTL3, AHCY, CCL27, USP8, CGREF1, KITLG, PCDH17, CXCL8, CD46, PRTN3, THOP1, CLEC5A, STK11, EPHB4, CD209, VSIR, SDC4, FAP, RARRES2, S100P, MNDA, CTSD, FCGR2A, PDCD6, DPP4, ANG, CST3, SNX9, TINAGL1, C2, AXL, DKK3, THPO, NTRK2, DPT, MSMB, GLO1, ADA2, FAM3C, PRKAR1A, ST6GAL1, MCAM, KYAT1, SIRPA, PLTP, BPIFB1, FUCA1, EGFR, ANGPTL1, SNAP23, ENTPD6, PRCP, REG1B, IGSF8, C1QTNF1, VASN, VAMP5, QPCT, TGM2, CSTB, ICAM1, CA4, NPDC1, CDH6, SPARCL1, IL19, AMY2A, SLITRK6, RNASET2, CHRDL2, CLTA, CR2, HYOU1, TCN2, CDH2, PEAR1, ESAM, ITGB2, CA5A, PDGFRA
Column: JAH3-14-e037100-s002.xlsx-Data_S1-Unnamed_2; JAH3-14-e037100-s002.xlsx-Table_S1-Unnamed_1

Paper: PMC12748073
